Source: Rummagene, which extracts columns of genes from supplementary tables. Genes are given as human symbols even where the study used another organism, and not in the table's order.

Genes (321): FGF10, CD80, PRR5, GAB1, IGH, RAC3, PTPRC, PSMF1, GAB2, PPP3CC, BCL10, NFATC2, TEC, PSMB7, FGF5, NRAS, KLB, PIK3CD, CHUK, PIK3R3, PPP3R1, PDGFA, SKP1, FGF18, BTK, JUN, PSMD6, MAPK9, NCK1, RAC1, SH3BP5, LCP2, TSC2, PDPK1, KLF11, GSK3B, INS, AGO1, MALT1, BCR, NFKB2, PSMA1, ERBB3, ELK1, MAP2K1, IBTK, IRF4, NFKBIA, FGF22, LCK, CBLB, BCL6, RASA1, FBXW11, AGO2, RPS6KB2, PSMD1, STIM1, ARAF, MDM2, CD28, MYC, RPS27A, NRG4, PRKCD, PIP5K1B, HBEGF, BLNK, FOXO3, ITPR1, MAP4K1, RAC2, IRS1, TNRC6B, DAPP1, PSMC3, CSNK2A1, LYN, PSMC6, PSMD9, MAPK14, MET, PSMB10, SRC, E2F3, MEF2C, RAPGEF1, PIK3R1, PSMA6, IFITM1, PSMD11, TRAF6, PSMB3, MAPKAP1, PSMA8, ITPR3, FGF19, PHLPP1, PIK3CA, CD22, FGF16, GTF2I, PTPN6, PHLPP2, CD79A, PDGFRA, ITK, FOXO1, REL, MAPK13, IGL, BTC, PPP2R5A, INPP5D, FGFR4, AGO3, BRAF, MAX, AKT1S1, FYN, KRAS, EGFR, AGO4, NFKBIE, PPP2R5C, MAP3K3, SOS2, PIP4K2C, GSK3A, PSMA5, BCL2A1, NFATC1, CRKL, PSMD7, DOK1, CD19, FGF7, PSMC1, MOV10, FGF23, CREB1, PSMB2, PSMC2, FOXO4, PAG1, AHCYL1, PSME3, PSMB9, CDC42, PIP4K2B, CD86, INSR, FGF1, SHC1, FGF8, KITLG, CASP9, AKT2, EREG, NFKBIL1, CAMK2G, CALM3, HCLS1, PSMA3, PSMB11, PIP4K2A, PSMC5, PLCG1, SEM1, CBL, NFKBIB, INPPL1, ETS1, MAPK1, MAPK12, TNRC6A, CUL1, TXK, FCGR2B, NRG1, UBA52, EGF, VAV1, PIK3CB, PSMD14, CD79B, PSMD2, ORAI2, KIT, FGF17, PIP5K1A, PIK3R2, PPP2R5B, PSMD12, PIP5K1C, RAF1, CR2, CDKN1B, ILF2, PSMA2, PSMA4, PTEN, FGF2, BLK, SH3KBP1, MAP2K6, PSMB5, TRIB3, PTPN11, NR4A1, PSMD3, PSMD10, CARD11, SH3BP2, UBB, NFATC3, RASGRP1, PPP2CB, TNRC6C, PPP2R5D, THEM4, NFKB1, CRK, IKBKG, MAPK10, MAPK11, LAT2, CALM1, GRAP2, KL, MAPK3, PRKCB, CAMK2B, PDGFB, PPP3CA, BTRC, TP53, PPP3R2, HGF, SOS1, ORAI1, SRMS, PIK3CG, PPP2R5E, FOS, FRS2, SYK, PSMB4, IRS2, ERBB2, PSME4, FGFR1, HRAS, MAP3K1, ERBB4, CALM2, PLCG2, MAPK8, PSMD5, PTPN18, MAP3K7, FGF9, PSMD4, NRG2, MEF2D, NRG3, PSMC4, CSK, FGF20, CD72, CD81, FGF3, TRAT1, PRKCA, PSME2, PPP3CB, FGFR3, LOC102723407, LAT, MAP2K2, RPS6KA1, GRB2, ITPR2, UBC, FGF6, VAV2, IKBKB, CAMK2A, PSMB6, PSMD8, ATF2, PSMB1, TRPC1, IER3, MAPK4, AKT3, PSME1, PDGFRB, VAV3, PPP2R1B, RELA, PPP2CA, LILRB3, FGFR2, RICTOR, PSMB8, AKT1, PPP2R1A, NFATC4, FGF4, PIK3AP1, PSMD13, MLST8, MTOR, BAD, RASGRP3, ICOS, MAP3K2, CDKN1A, POU2F2, PSMA7
Column: MOL2-14-1978-s003.xlsx-BCR-genes-Unnamed_2
Caption: different databases used to compile the set of BCR‐related genes are available from Appendix **S2**  Appendix S2. BCR gene set and oligos. Gene set of 263 commonly enriched genes submitted for EnrichR analysis and sgRNA and TIDE primer sequences  Click here for additional data file

Paper: PMC7463323
